Source: Rummagene, which extracts columns of genes from supplementary tables. Genes are given as human symbols even where the study used another organism, and not in the table's order.

Genes (21): ALOX5AP, C1QC, C3, C3AR1, CD53, CD74, CX3CR1, CXCR4, CYBB, EVI2B, FCGR3A, HLA-DPA1, HLA-DPB1, HLA-DRA, LAPTM5, LCP1, MFAP5, MS4A4A, PTPRC, SFRP4, TLR7
Column: 12967_2021_Article_2716.nxml--Gene_symbol
Caption: the absolute value greater than 0.5. In this circumstance, 85 genes were downregulated and **1**  The top 30 most differentially expressed genes between normal and dilated thoracic aortic aneurysms (TAAs)SEMA3DPCDH20CDH8CNTN1DND1PROM1CNTN4RYR2SEMA3E

Genes (9): CDH8, CNTN1, CNTN4, DND1, PCDH20, PROM1, RYR2, SEMA3D, SEMA3E
Column: 12967_2021_Article_2716.nxml--Gene_symbol_1

Genes (248): ACADL, ACTN2, ADAM28, ADAMTS6, ADAP2, ADRA2C, ALKAL2, ALOX5AP, ANGPT1, ANGPT2, ANK3, ANKRD22, ANOS1, APBB1IP, APOL1, APOL6, ARHGAP15, ARHGAP18, ARHGAP25, ARRB1, ART4, ATP1A2, B3GALT2, BEX2, BMPR1B, BTC, BTK, C1QA, C1QB, C1QC, C3, C3AR1, CARHSP1, CASP1, CASP12, CASQ1, CATSPERB, CCDC102B, CCDC174, CD300A, CD3G, CD4, CD53, CD74, CD84, CD93, CDH11, CDH8, CLDN1, CLEC2D, CLMP, CNTN1, CNTN4, COL15A1, COL1A1, COL6A3, CORO1A, CRIP1, CSF1R, CTSD, CX3CR1, CXCL16, CXCR4, CXXC4, CYBB, CYTH4, DAPK1, DDIT4L, DENND2D, DND1, DOCK8, ELAPOR2, ENPP1, EPSTI1, EVI2B, F2R, FARP1, FCGR1A, FCGR2B, FCGR3A, FERMT3, FGL2, FIBIN, FILIP1, FLI1, FMNL3, FOLR2, FOXP2, FPR3, FYB1, FZD3, GAPT, GCNT2, GIMAP4, GMFG, GNG2, GPR34, GPR65, GRN, GUCY1A2, GZMK, H2BC21, H4C4, HCLS1, HCST, HLA-B, HLA-DMA, HLA-DMB, HLA-DPA1, HLA-DPB1, HLA-DRA, IFIT2, IFITM1, IGF1, IGSF6, IL10RA, IL1B, IL2RG, IL31RA, IRF8, ISLR, ITGA10, ITGA4, ITGA9, ITGAM, ITGB2, JAML, KCNA3, KCNT2, KLHL13, KLRB1, KLRK1, KRT18, LAIR1, LAPTM5, LCP1, LCP2, LGALS3BP, LILRB1, LILRB4, LONRF2, LY86, MARCKS, MARK1, MBOAT2, MCTP2, MECOM, MFAP5, MNDA, MRAP2, MS4A4A, MS4A6A, MX2, MXRA5, MYOZ2, NCKAP1L, NDRG1, NLGN1, NPBWR1, NPNT, NPY1R, NR2F2, OAS1, OAS2, OLR1, P2RX7, P2RY13, PAG1, PAPSS2, PCDH20, PCDH7, PCDH9, PCDHB4, PCOLCE2, PDE1B, PDE3B, PDE4D, PDZD2, PIK3AP1, PLD5, PLN, PLXNC1, PODNL1, PREX2, PRKCH, PROM1, PRUNE2, PSD3, PTPRC, PTPRD, PTPRJ, RAB11FIP1, RAPGEF5, RASSF2, RASSF3, RASSF4, RBP4, RERG, RESF1, RHOB, RNASE1, RNASE6, RNASET2, RPS6KA6, RYR2, SAMD9L, SBSPON, SCN3A, SCRG1, SELENON, SELPLG, SEMA3D, SEMA3E, SERPINB9, SFRP4, SLC16A3, SLC7A11, SLCO2B1, SLIT3, SMAP2, SNAP91, SORBS1, SPARCL1, SPSB1, STARD5, STK32A, SYK, SYTL2, TASL, TC2N, TES, TFPI, THSD4, TIMP4, TLR1, TLR7, TM6SF1, TMEM130, TMEM176A, TPPP3, TRHDE, TSPAN15, TYROBP, UACA, UQCRFS1, VSIG4, WFDC1, ZNF587
Column: 12967_2021_2716_MOESM2_ESM.xlsx-Supplemental_Table_S1-Gene_symbol
Caption: To obtain more comprehensive information, we set the Log**2**  Additional file 2. Table S1. Differentially expressed genes (DEGs) in TAA compared to normal condition

Paper: PMC7852290
